Paper: PMC7409200
Source: Rummagene, which extracts columns of genes from supplementary tables. Genes are given as human symbols even where the study used another organism, and not in the table's order.

Column: cancers-12-01958.nxml--Genetic_Mutation
Genes (5): JAK2 EGFR ALK KRAS ROS1
